Source: Rummagene, which extracts columns of genes from supplementary tables. Genes are given as human symbols even where the study used another organism, and not in the table's order.

Genes (6): CXCL1 CXCL2 CXCL3 CXCL5 CXCL6 CXCL8
Column: jciinsight-11-191479-s065.xlsx-Figure_1F-Unnamed_0

Genes (5): FLNA FLNC MAPKAPK5 TAOK1 TAOK3
Column: jciinsight-11-191479-s065.xlsx-Figure_8F-Unnamed_0

Genes (5): CCL5 IL18 IL2 IL5 TNF
Column: jciinsight-11-191479-s065.xlsx-Supplementary_Figure_5_B-Unnamed_0

Genes (5): CCL27 IL15 IL17A IL7 IL9
Column: jciinsight-11-191479-s065.xlsx-Supplementary_Figure_5E-Unnamed_0

Paper: PMC12890522
